Gene lists read by software from the paper's tables and supplementary files (Rummagene). Names were converted to human gene symbols, whatever the organism studied; row order is not kept.

Genes (7): CCL2 CCL3 CCL5 IL6 MMP12 MMP2 MMP9
Column: main.nxml-Table_2-Pro-inflammatory

Paper: PMC12167814
